Gene lists read by software from the paper's tables and supplementary files (Rummagene). Names were converted to human gene symbols, whatever the organism studied; row order is not kept.

Genes (8): ADAR, ADARB2, ALKBH5, FTO, METTL14, METTL3, NSUN2, WTAP
Column: thnov10p3164.nxml--Type_of_Cancer
Caption: are also found to contribute to the stemness attributes of the cancer cells (Table **3**)  RNA modification in cancer stem cell developmentMETTL14METTL3YTHDF2↑ METTL3, METTL14↓ FTOALKBH5ADAR1NSUN2PUS7

Genes (6): ADARB1, ALKBH3, DKC1, METTL1, METTL14, NSUN2
Column: thnov10p3164.nxml--Mediator

Genes (7): ADAR, ALKBH5, METTL14, METTL3, NSUN2, PUS7, YTHDF2
Column: thnov10p3164.nxml--Modifying_Component

Paper: PMC7053189
